Paper: PMC13602527
Gene lists read by software from the paper's tables and supplementary files (Rummagene). Names were converted to human gene symbols, whatever the organism studied; row order is not kept.

Column: Table1.docx-0-Protein
Genes (39): SIRT2 TNFRSF9 SULT1A1 CSF1 CDCP1 LTA CD8A IL18 CASP8 TNFRSF11B IL10RB CD244 IL6 STAMBP CCL3 CX3CL1 AXIN1 IL10 IL12B CXCL5 ADA CXCL11 IL18R1 SLAMF1 CCL23 CXCL1 CXCL9 CD5 CXCL6 CD274 TNFSF14 CD40 CXCL8 CCL4 TNF HGF CCL25 IL15RA VEGFA
